Source: Rummagene, which extracts columns of genes from supplementary tables. Genes are given as human symbols even where the study used another organism, and not in the table's order.

Genes (1916): A2M, ABCA10, ABCA12, ABCA6, ABCA7, ABCA8, ABCA9, ABCB1, ABCB5, ABCC11, ABCC9, ABCD2, ABCG2, ABHD3, ABI3BP, ACACB, ACBD7, ACKR1, ACOT11, ACOX2, ACP3, ACR, ACSM1, ACSS3, ACTA2, ACTC1, ACTG2, ACTN2, ACVRL1, ADAM33, ADAMDEC1, ADAMTS1, ADAMTS10, ADAMTS3, ADAMTS5, ADAMTS8, ADAMTS9, ADAMTSL1, ADAMTSL3, ADARB1, ADCY2, ADCY4, ADCY5, ADCYAP1, ADGRA2, ADGRB3, ADGRD1, ADGRE5, ADGRF3, ADGRF5, ADGRL3, ADGRL4, ADH1B, ADRA1D, ADRA2C, ADTRP, AEBP1, AFF3, AGMAT, AGTR1, AIM2, AKAP12, AKAP6, AKT3, ALDH1A2, ALDH3B2, ALKAL2, AMH, AMMECR1, AMPH, ANGPT1, ANGPT4, ANGPTL1, ANGPTL2, ANGPTL7, ANK2, ANKEF1, ANKRD22, ANKRD34B, ANKRD53, ANKRD9, ANLN, ANO2, ANO4, ANO8, ANO9, ANTXR2, ANXA6, ANXA8, ANXA8L1, AOC3, AOX1, AP1M2, AP1S2, AP1S3, APBB1, APOBEC3B, APOC1, APOD, APOLD1, AQP1, AQP3, AQP8, ARHGAP11A, ARHGAP11B, ARHGAP20, ARHGAP31, ARHGAP6, ARHGEF15, ARHGEF16, ARHGEF17, ARHGEF19, ARHGEF25, ARHGEF35, ARHGEF39, ARHGEF5, ARHGEF6, ARID5A, ARID5B, ARMC9, ARMCX1, ARMH4, ART4, ART5, ASF1B, ASIC2, ASPA, ASPM, ASPN, ASTN1, ATAD2, ATAD5, ATG9B, ATL1, ATOH8, ATP1A2, ATP1B2, ATP2A1, ATP2B2, ATP2B4, ATP6V1G2, ATP8B2, ATP8B4, ATRNL1, AUNIP, AURKA, AURKB, AVPR1A, AVPR2, AXIN2, B3GNT4, B3GNT5, B4GAT1, BACH2, BAG2, BAIAP2L1, BCHE, BCL2, BCL6B, BDH1, BEST1, BEX1, BEX4, BEX5, BHMT2, BICDL1, BICDL2, BIRC5, BLM, BLNK, BMAL2, BMERB1, BMP6, BMPER, BMX, BNC2, BNIPL, BOC, BORA, BPI, BRCA1, BRCA2, BRI3BP, BRIP1, BRME1, BRWD3, BST1, BUB1, BUB1B, C11orf96, C14orf132, C16orf89, C1QTNF7, C1QTNF9, C1QTNF9B, C1orf53, C1orf74, C20orf203, C21orf58, C2CD4D, C3orf18, C3orf52, C3orf70, C5orf34, C6orf132, C7, CA11, CA2, CA3, CA4, CA9, CAB39L, CABCOCO1, CABP1, CACNA1C, CACNA1G, CACNA1H, CACNB2, CADM3, CALCRL, CALD1, CALHM2, CALHM5, CAMK1, CAMK2A, CAMK2N2, CAMSAP3, CAP2, CAPN11, CAPN6, CARD14, CARMIL3, CASP12, CASQ2, CAV1, CAVIN1, CAVIN2, CAVIN3, CBLC, CBX7, CC2D2B, CCDC138, CCDC141, CCDC15, CCDC150, CCDC178, CCDC18, CCDC181, CCDC184, CCDC3, CCDC69, CCDC80, CCDC81, CCDC85A, CCDC89, CCIN, CCL14, CCL18, CCL23, CCM2L, CCN1, CCN2, CCNA2, CCNB1, CCNB2, CCNE1, CCNE2, CCNF, CD101, CD200, CD248, CD300LG, CD302, CD34, CD79B, CD81, CD93, CD99L2, CDC20, CDC25A, CDC25C, CDC42BPG, CDC42EP3, CDC45, CDC6, CDC7, CDCA2, CDCA3, CDCA4, CDCA5, CDCA7, CDCA8, CDCP1, CDH1, CDH19, CDH5, CDK1, CDKL1, CDKN2A, CDKN2B, CDKN3, CDNF, CDO1, CDS1, CDT1, CEL, CELF2, CELSR1, CELSR2, CELSR3, CENPA, CENPE, CENPF, CENPH, CENPI, CENPK, CENPL, CENPM, CENPN, CENPO, CENPU, CENPW, CEP112, CEP152, CEP55, CEP72, CEP85, CFL2, CGAS, CGNL1, CHAF1A, CHAF1B, CHEK1, CHMP4C, CHRD, CHRDL1, CHRDL2, CHRNA5, CHTF18, CILP, CIMAP1B, CIP2A, CIT, CKAP2, CKAP2L, CKMT1A, CKMT1B, CKMT2, CKS1B, CKS2, CLCNKB, CLDN14, CLDN4, CLDN5, CLDN7, CLEC14A, CLEC1A, CLEC3B, CLIC4, CLIP3, CLMP, CLSPN, CLSTN2, CLU, CNIH2, CNKSR1, CNN1, CNRIP1, CNTN4, CNTNAP1, COL14A1, COL6A1, COL6A2, COL6A3, COLEC12, COMTD1, CORO2A, CORO2B, COX4I2, COX6B2, COX7A1, CPA3, CPED1, CPNE7, CPQ, CPT1B, CPXM1, CPXM2, CRB3, CRHBP, CRISPLD2, CRY2, CRYBG1, CRYBG2, CSDC2, CSRNP1, CSRP1, CSTB, CTAGE4, CTAGE6, CTAGE9, CTF1, CTSF, CTSG, CTSK, CTSV, CTTNBP2, CTXN1, CUBN, CXADR, CXCL10, CXCL12, CYBRD1, CYGB, CYP1B1, CYP21A2, CYP27B1, CYP2D6, CYP2D7, CYP2J2, CYP2U1, CYP46A1, CYS1, CYSRT1, CYTL1, CYYR1, DAAM2, DAB2, DACT1, DACT3, DARS2, DBNDD1, DCHS1, DCHS2, DCLK1, DCLK2, DCN, DDIAS, DDN, DDO, DDR1, DDR2, DEF6, DENND1B, DENND1C, DENND2A, DENND2D, DEPDC1, DEPDC1B, DEPDC4, DEPP1, DES, DGKB, DHCR24, DHFR, DHH, DIAPH3, DIPK1B, DIPK2B, DIRAS1, DIXDC1, DLC1, DLG2, DLG4, DLGAP5, DLL4, DLX4, DMBX1, DMD, DMGDH, DMRTA2, DMRTC1B, DNA2, DNAJC18, DNM3, DNMT1, DNMT3B, DOK6, DONSON, DORIP1, DPP6, DPT, DPYSL3, DSC2, DSCAML1, DSEL, DSG2, DSN1, DSP, DTL, DTNA, DUOX1, DUOXA1, DUSP26, DUSP9, DZIP1, E2F1, E2F2, E2F7, E2F8, EBF1, EBP, ECE2, ECM2, ECRG4, ECSCR, ECT2, EDA2R, EDARADD, EDNRA, EDNRB, EFCAB11, EFCC1, EFEMP2, EFHB, EFHD1, EFNA3, EFNB3, EGFL7, EGR1, EHF, EID1, EID2B, ELFN1, ELMO3, EMCN, EME1, EMILIN1, EML1, EMP3, EMX2, ENOX1, ENPEP, ENPP1, ENPP2, ENTPD7, EPDR1, EPHA1, EPHA3, EPN3, EPO, EPS8, EPS8L2, ERBB3, ERCC6L, ERG, ERO1A, ERVFRD-1, ESAM, ESCO2, ESPL1, ESPN, ESR1, ESRP1, ESRP2, EVPL, EVPLL, EXO1, EXOC3L2, EXTL1, EZH2, F10, F11R, F12, F2RL1, FAAP24, FABP3, FAIM2, FAM107A, FAM110A, FAM110B, FAM110C, FAM110D, FAM111B, FAM117A, FAM124B, FAM13C, FAM162B, FAM171B, FAM180A, FAM180B, FAM222A, FAM229B, FANCA, FANCB, FANCD2, FANCI, FAP, FASN, FAT4, FAXDC2, FBLN5, FBN1, FBXL16, FBXL22, FBXL7, FBXO41, FBXO43, FBXW10B, FEN1, FERMT1, FERMT2, FGD5, FGF13, FGF2, FGF7, FGFR1, FHDC1, FHL1, FHL5, FILIP1, FILIP1L, FIRRM, FKBP7, FLI1, FLNA, FLNC, FLT1, FLT4, FLVCR1, FMN2, FMOD, FNBP1, FNDC5, FOXA1, FOXE1, FOXF1, FOXH1, FOXM1, FOXO1, FOXP3, FOXS1, FREM1, FRY, FRZB, FXYD1, FXYD3, FXYD6, FYN, FZD4, GAB2, GADD45G, GALNT13, GALNT15, GALNT16, GALNT17, GALR2, GARNL3, GAS7, GASK1A, GASK1B, GATA2, GATA5, GATA6, GCLM, GCOM1, GCSAM, GDAP1L1, GDF10, GEM, GEN1, GFRA1, GGH, GIMAP1, GIMAP5, GIMAP6, GIMAP7, GIMAP8, GINS1, GINS2, GINS3, GINS4, GIPC3, GJA4, GJA5, GJB3, GJB4, GJB5, GJC1, GJC2, GLB1L3, GLI1, GLIPR1L2, GLIPR2, GLT1D1, GLT8D2, GMNN, GNA14, GNAZ, GNG11, GNG7, GPIHBP1, GPM6A, GPR146, GPR162, GPR17, GPR19, GPR21, GPR22, GPR4, GPR87, GPRASP1, GPRASP2, GPRIN1, GPRIN2, GPSM2, GPT2, GRAMD2A, GRAPL, GRB7, GREB1, GREM2, GRHL1, GRHL2, GRHL3, GRIA3, GRID1, GRIK1, GRIK5, GRIN1, GRIN2D, GSDMB, GSDMC, GSN, GSPT2, GSTM5, GTF2IRD2B, GTSE1, GUCY1A1, GUCY1A2, GUCY1B1, GULP1, GYPC, GYPE, H1-4, H2AC17, H2BC11, H2BC5, H3C10, H3C4, HABP4, HAND2, HAPLN2, HAPLN4, HASPIN, HAUS8, HCAR2, HELLS, HENMT1, HEPH, HES2, HEYL, HFM1, HIC1, HIF3A, HIGD1B, HIPK4, HJURP, HK2, HLF, HMGA1, HMMR, HMSD, HNMT, HOOK1, HOXA10, HOXA11, HOXC13, HPDL, HPSE, HPSE2, HRC, HROB, HSD17B11, HSD17B13, HSD17B14, HSD17B6, HSPA12A, HSPA12B, HSPA4L, HSPB2, HSPB6, HSPB7, HSPB8, HTR2A, HTR2B, HTRA1, ICA1L, ICAM2, IDH2, IFFO1, IFI30, IFNLR1, IGDCC4, IGF1, IGF2, IGF2BP3, IGFBP4, IGFBP5, IGFBP6, IGFBP7, IGFN1, IGLON5, IGSF3, IGSF9, IGSF9B, IHO1, IKBKE, IKZF2, IL10, IL11RA, IL17B, IL17D, IL17RD, IL20RB, IL22RA1, IL23A, IL33, IL36R, IL3RA, ILK, INAVA, INCENP, INMT, INPP5A, INTS7, IQCN, IQGAP3, IRAG1, IRF5, IRF6, IRX5, ISG15, ISL2, ISLR, ISLR2, ITGA11, ITGA7, ITGA8, ITGA9, ITGB1BP2, ITGB4, ITGB6, ITIH3, ITIH5, ITM2A, ITPKB, ITPR1, ITPR3, JAKMIP2, JAM2, JAM3, JAZF1, JCAD, JPH2, JPH4, JPT1, JUP, KANK2, KANK3, KCNA5, KCNAB1, KCNB1, KCNC3, KCNE4, KCNIP1, KCNJ8, KCNK13, KCNK3, KCNMA1, KCNMB1, KCNMB2, KCNN2, KCNS1, KCTD12, KCTD8, KDF1, KDR, KERA, KIAA1217, KIAA1614, KIAA1755, KIF11, KIF14, KIF15, KIF17, KIF18A, KIF18B, KIF19, KIF20A, KIF20B, KIF22, KIF23, KIF24, KIF2C, KIF4A, KIF4B, KIFC1, KIFC2, KLC3, KLF15, KLF17, KLF2, KLF5, KLF9, KLHDC1, KLHDC7B, KLHL10, KLHL13, KLHL35, KLHL38, KLHL4, KLRG2, KNDC1, KNL1, KNSTRN, KNTC1, KPNA2, KREMEN2, KRT15, KRT17, KRT78, KRT80, KRT81, KRT86, KRTCAP3, KY, LAD1, LAMA2, LAMA4, LAMB2, LAMB3, LAMC2, LAMP3, LARGE1, LARGE2, LBX2, LCN10, LDB2, LDB3, LDOC1, LEFTY2, LEPR, LGALS1, LGALS7, LGI2, LGI4, LHFPL6, LIFR, LIG1, LIMS2, LIN7A, LINGO2, LIPG, LIX1L, LMCD1, LMNB1, LMNB2, LMNTD2, LMO3, LMOD1, LMTK3, LONRF2, LPAR2, LPAR4, LPAR5, LRCH2, LRFN5, LRP8, LRRC2, LRRC32, LRRC4B, LRRC70, LRRC8B, LRRC8E, LRRK2, LRRN4CL, LSR, LTB4R, LTB4R2, LTBP3, LTBP4, LTC4S, LUM, LY6K, LYPD3, LYPD5, LYRM9, LYVE1, MAB21L1, MAD2L1, MAGEH1, MAGEL2, MAGI2, MAL2, MAMDC2, MAMSTR, MAN1C1, MANEAL, MAOB, MAP1A, MAP3K12, MAP3K20, MAP3K21, MAP3K9, MAP6, MAP7, MAPK10, MAPK13, MARVELD2, MARVELD3, MASP1, MATN2, MCAM, MCHR1, MCM10, MCM2, MCM4, MCM5, MCM8, MEDAG, MEF2C, MEIS2, MEIS3, MELK, MEOX1, MEOX2, MESP2, METTL24, MFAP4, MFAP5, MFGE8, MFRP, MFSD2A, MFSD2B, MGARP, MGME1, MGP, MICAL2, MICU3, MITF, MKI67, MMP12, MMP19, MMP2, MMP9, MMRN1, MMRN2, MMS22L, MND1, MNMIP1, MNX1, MOCOS, MOCS1, MORN5, MOXD1, MPDZ, MPL, MPZ, MPZL3, MREG, MRGPRF, MROH6, MROH8, MSRB3, MST1R, MSTN, MSX1, MT1G, MT1H, MTBP, MTCL3, MTFR2, MTURN, MUSTN1, MXD3, MXRA7, MXRA8, MYADM, MYB, MYBL2, MYCL, MYCT1, MYH11, MYH14, MYL3, MYL9, MYLK, MYO10, MYO19, MYO5B, MYOCD, MYOM1, MYOT, MYOZ1, MYOZ2, MYOZ3, MYRIP, N4BP3, NAALAD2, NAALADL1, NACAD, NAP1L2, NAP1L3, NAP1L5, NAT2, NAV3, NBEA, NBEAL2, NCAM1, NCAPD2, NCAPD3, NCAPG, NCAPG2, NCAPH, NCEH1, NDC1, NDC80, NDN, NDNF, NDP, NECAB1, NECTIN1, NECTIN4, NEGR1, NEIL3, NEK2, NETO2, NEXN, NFATC4, NFE2L3, NGF, NHERF1, NHLRC4, NHSL1, NHSL3, NIPAL1, NIPSNAP3B, NKAPL, NKPD1, NLGN3, NME5, NOD2, NOS3, NOSTRIN, NOTCH4, NOVA1, NOVA2, NPAS1, NPAS4, NPDC1, NPL, NPR1, NPR2, NPY1R, NR2F1, NR2F2, NR4A3, NR5A2, NR6A1, NRIP2, NRK, NRN1, NRP2, NRXN1, NRXN2, NRXN3, NSD2, NT5DC3, NT5E, NTRK3, NUAK2, NUDT10, NUDT5, NUF2, NUP210, NUP62CL, NUSAP1, NXPH3, NXPH4, NYAP1, OAS1, OAS2, OAS3, OASL, OAZ3, OCLN, ODAD2, OGN, OIP5, OLFML1, OLFML3, OMD, OPCML, OPLAH, OR2A7, OR51E2, OR52N4, ORC1, ORC6, OSBPL3, OSR1, OSR2, OVOL1, OVOL2, P2RX1, P2RY2, P3H3, PABPC1L, PABPC5, PACRG, PAFAH1B3, PAK6, PALLD, PALM, PALM2AKAP2, PAM, PAMR1, PAQR4, PARM1, PARPBP, PARVA, PAX9, PBK, PBX1, PCBP3, PCDH10, PCDH11X, PCDH18, PCDH20, PCDHA10, PCDHA3, PCDHB12, PCDHB15, PCDHB16, PCDHB4, PCDHB5, PCDHB6, PCDHB7, PCDHGA11, PCDHGA12, PCDHGA2, PCDHGA3, PCDHGA5, PCDHGA6, PCDHGB7, PCDHGC3, PCLAF, PCNA, PCOLCE, PCP2, PCP4, PDE11A, PDE1A, PDE1B, PDE2A, PDE7B, PDE8B, PDGFC, PDGFD, PDGFRA, PDGFRB, PDGFRL, PDK4, PDLIM3, PDLIM7, PDZD4, PDZRN3, PDZRN4, PEAR1, PECAM1, PEG3, PERP, PGD, PGM5, PGR, PHF21B, PHLDA2, PHYHIP, PI15, PI16, PIANP, PID1, PIF1, PIMREG, PIP4P2, PITX1, PKD2, PKIG, PKMYT1, PKNOX2, PKP3, PLA2G4F, PLA2G5, PLA2G7, PLAAT5, PLAC9, PLCH2, PLCL1, PLCXD3, PLEK2, PLEKHG6, PLEKHH1, PLEKHN1, PLIN4, PLK1, PLK4, PLK5, PLN, PLP1, PLPP1, PLPP3, PLPP7, PLVAP, PLXNA4, PM20D1, PMAIP1, PMP22, POC1A, PODN, PODXL2, POLD1, POLE, POLE2, POLQ, POPDC2, POU2F3, POU6F1, PPFIA2, PPM1K, PPP1R12B, PPP1R13L, PPP1R14A, PPP1R14C, PPP1R1A, PRAG1, PRC1, PRDM8, PRELP, PRICKLE1, PRICKLE2, PRICKLE3, PRIM1, PRKCA, PRKCZ, PRKD1, PRKG1, PRKN, PRKX, PRLR, PRND, PROM2, PRPH2, PRR11, PRR16, PRR19, PRR5-ARHGAP8, PRRG4, PRRT1, PRRT2, PRRX1, PRSS16, PRSS35, PRTG, PRUNE2, PRX, PSAT1, PSD, PSD4, PSRC1, PTCH2, PTCHD1, PTGER2, PTGER3, PTGFR, PTGIS, PTH1R, PTN, PTPN3, PTPN6, PTPRB, PTPRD, PTPRF, PTPRM, PTPRN2, PTTG1, PURG, PWWP3B, PYGM, RAB11FIP2, RAB11FIP4, RAB23, RAB25, RAB26, RAB27B, RAB3IL1, RAB9B, RAC3, RACGAP1, RAD51, RAD51AP1, RAD54B, RAD54L, RADIL, RAI2, RAMP1, RAMP2, RAMP3, RAP2B, RAPGEF4, RAPGEFL1, RARRES2, RASA4, RASEF, RASGRF2, RASGRP2, RASL11A, RASL12, RASSF10, RASSF6, RASSF8, RBBP8NL, RBFOX3, RBL1, RBM24, RBM47, RBP5, RBPMS, RBPMS2, RCAN2, RCAN3, RCC1, RCC2, RCVRN, RDM1, RECK, RECQL4, REEP1, REEP4, RELL2, RELN, RELT, REM1, RERG, RERGL, REV3L, RFC4, RFTN2, RGN, RGS13, RGS2, RGS20, RGS22, RGS5, RGS9, RHBDF2, RHBDL1, RHBDL2, RHOB, RHOJ, RHOV, RIBC2, RIC3, RIPK4, RIPOR2, RIPOR3, RMI1, RMI2, RNASE4, RNASEH2A, RNF144A, RNF150, RNF180, RNF43, ROBO4, ROR2, RPL39L, RPP25, RPRM, RPS6KA1, RPS6KA2, RRM2, RSPH9, RSPO1, RSPO3, RTKN2, RTL3, RTL5, RUFY4, RUMY1, RUMY2, RUMY4, RUNDC3B, RUNX1, RUNX1T1, RUSC2, RYR3, S100A11, S100A14, S100A2, S100A9, S1PR1, S1PR2, S1PR3, SACK1A, SACK1B, SACK1C, SACK1D, SACK1F, SACK1G, SACK1H, SALL1, SALL4, SAMD10, SAMD4A, SAMD5, SANBR, SAPCD2, SASS6, SCARA3, SCARF1, SCARF2, SCD, SCN1B, SCN2B, SCN4B, SCN7A, SCO2, SCRG1, SCUBE2, SDC1, SDC2, SEC14L2, SELENOM, SELP, SEMA3F, SEMA3G, SEMA4A, SEMA4B, SEMA6B, SEPTIN3, SERINC2, SERP2, SERPINB2, SERPINB5, SERPIND1, SERPINF1, SERPING1, SFN, SFRP1, SFRP5, SGCA, SGCD, SGCE, SGO1, SGO2, SH2D3A, SH2D3C, SH3BGRL, SH3BP1, SH3BP5, SH3RF2, SHANK3, SHCBP1, SHE, SHF, SHISAL1, SIPA1L3, SKA1, SKA3, SKIL, SKP2, SLC12A8, SLC1A7, SLC22A17, SLC24A3, SLC25A10, SLC27A2, SLC27A6, SLC29A2, SLC2A1, SLC2A4, SLC35F1, SLC35F4, SLC43A1, SLC45A1, SLC4A3, SLC5A10, SLC5A4, SLC6A1, SLC6A16, SLC7A3, SLC8A1, SLC9A7, SLCO2A1, SLIT2, SLIT3, SLITRK2, SMARCD3, SMC1B, SMC2, SMC4, SMCO2, SMIM10, SMIM10L2B, SMOC2, SMTN, SNAP91, SNCA, SNCAIP, SNED1, SNPH, SNTG2, SNX21, SOBP, SOCS2, SOD3, SORBS1, SORCS1, SOWAHB, SOX10, SOX18, SOX21, SOX5, SOX9, SPAG5, SPARC, SPARCL1, SPART, SPC24, SPC25, SPEF2, SPEG, SPINT2, SPON1, SPON2, SPRY1, SPTBN4, SPTBN5, SPTSSB, SQLE, SRD5A1, SREBF1, SRL, SRPX, SSC5D, SSPN, ST6GALNAC2, ST6GALNAC3, ST8SIA1, STAB2, STAC2, STAP2, STARD13, STARD8, STAT1, STAT5B, STIL, STK32B, STK33, STON1, STON2, STRIP2, STUM, STXBP2, STXBP5L, STYK1, SULT1C4, SULT2B1, SUSD5, SVEP1, SVIL, SYCE2, SYDE1, SYK, SYN2, SYN3, SYNDIG1L, SYNE1, SYNE3, SYNGR3, SYNM, SYNPO2, SYPL2, SYT11, SYT8, SYT9, SYTL1, SYTL4, TACC1, TACC3, TACR1, TACSTD2, TAFA5, TAGLN, TAL1, TAMALIN, TARBP1, TBC1D1, TBC1D2, TBL1X, TBX2, TBXA2R, TCEAL1, TCEAL2, TCEAL3, TCEAL4, TCEAL5, TCEAL6, TCEAL7, TCF19, TCF21, TCF7, TDO2, TDRKH, TEDC1, TEDC2, TEK, TEKT3, TESMIN, TET3, TFAP2A, TFR2, TGFA, TGFB1I1, TGFBR2, TGFBR3, TGM2, THBS1, THBS4, THEM5, THPO, THRA, THSD7A, TICRR, TIE1, TIGD3, TIMELESS, TIMP2, TIMP3, TIMP4, TIPE3, TK1, TLCD1, TLCD3B, TLX2, TM4SF18, TM4SF19, TMEM100, TMEM108, TMEM130, TMEM132A, TMEM132C, TMEM158, TMEM171, TMEM184A, TMEM200A, TMEM200B, TMEM204, TMEM240, TMEM31, TMEM35A, TMEM47, TMEM52B, TMEM79, TMEM88, TMEM8B, TMEM98, TMOD1, TMPRSS13, TNFRSF25, TNFSF12, TNNI3K, TNNT1, TNS1, TNS2, TNS4, TNXB, TONSL, TOP2A, TOPBP1, TP53AIP1, TP73, TPD52, TPM1, TPM2, TPSAB1, TPX2, TRAIP, TRAM1L1, TREM2, TRH, TRHDE, TRIM29, TRIM59, TRIM63, TRIP13, TRO, TROAP, TRPC1, TRPC4, TRPV4, TSC22D1, TSHZ3, TSPAN10, TSPAN18, TSPAN2, TSPAN4, TSPAN7, TSPYL2, TSPYL5, TSTD1, TTC22, TTC28, TTF2, TTK, TUB, TUBA1A, TUBA1C, TUBA4A, TUBB3, TUBB8, TUFT1, TWIST2, TXLNB, TXNIP, TYMP, TYMS, UBE2C, UBE2S, UBE2T, UHRF1, ULBP1, ULBP2, ULBP3, UNC5C, USHBP1, USP18, VAMP2, VAMP8, VDR, VEGFD, VGF, VGLL3, VIM, VIP, VIPR2, VSTM4, VWF, WDHD1, WDR17, WDR62, WDR76, WDR86, WFS1, WNT7B, WNT9B, WSCD2, WT1, WWC1, XPNPEP2, XRCC2, XRCC3, YPEL4, ZBTB16, ZBTB46, ZBTB47, ZC3H12B, ZC4H2, ZCCHC12, ZCCHC18, ZCCHC24, ZCWPW2, ZDHHC14, ZDHHC15, ZDHHC23, ZEB1, ZEB2, ZFP2, ZFP28, ZFPM2, ZFTA, ZGRF1, ZIC2, ZIK1, ZNF135, ZNF208, ZNF25, ZNF296, ZNF367, ZNF385D, ZNF415, ZNF418, ZNF423, ZNF471, ZNF483, ZNF488, ZNF491, ZNF516, ZNF521, ZNF568, ZNF578, ZNF582, ZNF583, ZNF610, ZNF626, ZNF660, ZNF665, ZNF677, ZNF835, ZNF853, ZNF880, ZSCAN18, ZWILCH, ZWINT, ZYX
Column: 12957_2026_4472_MOESM5_ESM.xlsx-Supplementary_table_S1-Supplementary_Table_S1_List_of_differentially_expressed_genes_in_TCGA-CESC_dataset

Genes (1285): AAAS, AASS, ABCA5, ABCB1, ABCB5, ABCC1, ABCC3, ABCC6, ABCG2, ABCG5, ACACA, ACAD10, ACAD8, ACADM, ACBD6, ACBD7, ACE, ACLY, ACSL5, ACTA1, ACTL6A, ACVR1, ACVR1B, ACVR1C, ADAM10, ADAM17, ADAM19, ADD1, ADGRA3, ADGRE5, ADGRG1, ADGRG2, ADH1C, ADH4, ADH5, ADIPOR1, ADO, AFP, AGMAT, AKR1A1, AKT1, AKT2, AKT3, ALCAM, ALDH1A1, ALDH1A2, ALDH1A3, ALDH1B1, ALDH2, ALDH6A1, ALDH7A1, ALDH9A1, ALDOC, ALPL, ALPP, AMACR, AMD1, AMOT, ANAPC1, ANAPC10, ANAPC7, ANGPT1, ANPEP, ANXA1, APBB1IP, APEX1, APLNR, AQP1, AQP8, ARAF, AREG, ARHGAP10, ARHGEF9, ARID5B, ARSL, ARX, ASCL1, ASCL2, ASF1A, ASMT, ASPM, ATF2, ATF3, ATF4, ATL1, ATM, ATP10B, ATP1A2, ATP6V1A, ATP6V1B2, ATP6V1D, ATP6V1F, ATP6V1G1, ATP8B4, ATXN1, AVP, AXIN2, B3GAT1, B4GALNT1, BAMBI, BANF1, BATF, BCAR1, BCAT2, BCCIP, BCL11A, BCL2, BCL2L1, BCL2L11, BCL6, BECN1, BEX1, BGN, BHLHA15, BIRC5, BMAL1, BMI1, BMP4, BMP5, BMP7, BMPR1A, BMPR1B, BMPR2, BOC, BOLL, BRD7, BRF2, BSG, BST1, BUB1, BUB1B, BUB3, C16orf89, C6orf136, CAB39, CACNA2D2, CACYBP, CADM1, CALCR, CAMK1, CAP2, CAPZB, CASP1, CASP3, CASP9, CAV1, CBLN4, CBR4, CBX2, CBX3, CBX4, CBX6, CCDC88C, CCKBR, CCL1, CCNA2, CCNB1, CCNB2, CCNC, CCND2, CCR4, CCR7, CCS, CD14, CD151, CD163, CD164, CD180, CD19, CD2, CD200, CD24, CD244, CD248, CD27, CD274, CD276, CD28, CD33, CD34, CD36, CD38, CD4, CD40, CD44, CD46, CD47, CD48, CD52, CD53, CD55, CD58, CD59, CD63, CD7, CD70, CD74, CD81, CD82, CD8A, CD9, CD93, CD96, CD99, CDC16, CDC20, CDC25A, CDC6, CDCA7, CDCP1, CDH1, CDH11, CDH2, CDH3, CDH5, CDK12, CDK5, CDK7, CDK8, CDKN1B, CDON, CDX2, CEACAM6, CEBPB, CER1, CFTR, CGA, CHD3, CHD7, CHEK1, CHEK2, CHMP2B, CHMP4A, CHMP4C, CHORDC1, CHP2, CHRNA1, CHUK, CKB, CLCC1, CLDN15, CLDN18, CLDN2, CLDN3, CLEC12A, CLEC3B, CLEC9A, CLU, CNOT3, CNTFR, COL15A1, COL17A1, COL1A1, COL1A2, COL2A1, COL3A1, COL4A2, COL5A1, COL5A2, COL6A3, COLEC10, CORO1B, CPA6, CPEB2, CPLX2, CPT1A, CPT2, CREBBP, CRHBP, CRK, CRKL, CRYAB, CRYGD, CSF1, CSF3R, CSK, CSNK1A1, CSNK1G3, CSNK2A2, CSNK2B, CSPG4, CST2, CTBP1, CTCF, CTNNA1, CTNNB1, CTNND1, CTNND2, CUL1, CX3CL1, CX3CR1, CXCL12, CXCR1, CXCR3, CXCR4, CXCR5, DAB2, DAG1, DAPK2, DAZ1, DAZL, DCLK1, DCN, DCX, DDC, DDIT3, DDX4, DGKK, DIABLO, DKK1, DLD, DLG3, DLK1, DLL1, DLL4, DLX5, DMD, DNMT1, DNMT3A, DNMT3B, DNMT3L, DPP4, DPPA2, DPPA3, DPPA4, DPPA5, DUSP6, DUSP7, DVL2, DVL3, DYNC1H1, DYNLL1, DYNLL2, E2F4, E2F5, ECI1, EEF1A1, EFNA1, EFNA2, EFNA3, EGF, EGFR, EGLN1, EGLN2, EGR1, EHBP1L1, EHMT1, EHMT2, EIF4E2, EIF4G1, ELN, ELOVL1, ELOVL5, ELOVL6, EMCN, EMX2, ENAH, ENG, ENO2, ENOPH1, ENY2, EOMES, EP300, EPAS1, EPB41L5, EPC1, EPCAM, EPHB2, EPYC, ERBB2, ERBB3, ERCC3, ESAM, ESR1, ESRRB, ETFA, ETS1, ETV5, ETV6, EVPL, EXD2, EXT1, EZH2, F11R, F2RL1, F3, FABP4, FABP5, FABP7, FAM124B, FAS, FBLN2, FBN2, FBXO5, FBXW11, FCGR2A, FER, FEV, FGA, FGB, FGF2, FGF4, FGF7, FGFR2, FGFR3, FGFR4, FGG, FIP1L1, FKBP6, FLI1, FLII, FLNB, FLNC, FLOT2, FLT1, FLT3, FMOD, FN1, FNTA, FOLR1, FOS, FOSB, FOSL2, FOXA1, FOXA2, FOXC1, FOXC2, FOXD3, FOXF1, FOXM1, FOXQ1, FST, FUT4, FYN, FZD1, FZD4, FZD7, FZD9, FZR1, G6PC3, G6PD, GABARAP, GABARAPL2, GABPA, GADD45A, GAL, GAS1, GATA2, GATA3, GATA4, GATA6, GBX2, GCAT, GCDH, GCG, GCM1, GDF15, GDF3, GDF6, GDF9, GDNF, GFAP, GFI1, GFI1B, GFRA1, GFRA2, GIT1, GJA1, GJB1, GJB2, GLI1, GLI2, GLI3, GLS, GLS2, GLUL, GMFG, GNA12, GNB1, GNB2, GNL3, GNMT, GOLT1A, GOT2, GPC3, GPX2, GRAMD1B, GRB10, GRB2, GRB7, GRIA4, GSC, GSK3A, GSTM3, GSTP1, GSTZ1, GUCY1A2, GYPA, H4C3, HAND1, HAND2, HAPLN1, HAVCR2, HDAC1, HDAC10, HDAC2, HDAC3, HDAC6, HEG1, HES1, HES5, HES7, HEY1, HGF, HLA-G, HLF, HLX, HMGA1, HMGA2, HMGB1, HMGB2, HMOX1, HNF1A, HNF1B, HOPX, HOXA3, HOXB1, HOXB2, HOXB3, HOXB4, HOXB6, HOXC8, HOXD9, HPD, HPRT1, HRAS, HSD17B12, HSD17B2, HSPA5, HSPA6, HTR1F, ICAM1, ICAM2, ID1, ID2, ID4, IDO1, IFI27, IFITM3, IFNAR1, IFNGR1, IFNGR2, IFT140, IGFBP3, IGFBP5, IHH, IKBKG, IL15, IL1A, IL1RAP, IL2RA, IL2RB, IL2RG, IL3RA, IL4R, IL6R, IL6ST, IL7R, ILK, INO80, INS, IPO13, IRAK1, IRX2, ISL1, ISLR, ITGA1, ITGA11, ITGA2, ITGA2B, ITGA3, ITGA4, ITGA5, ITGA6, ITGA9, ITGAL, ITGAV, ITGB1, ITGB2, ITGB3, ITGB4, ITPKC, IVD, JAK1, JAK2, JARID2, JUN, JUNB, JUND, JUP, KANK4, KCNJ13, KDM1A, KDM5B, KDR, KHDC1L, KHDC3L, KIF11, KIF23, KIF4A, KIFC3, KIT, KITLG, KLF1, KLF17, KLF2, KLF4, KLF5, KLF8, KPNA4, KPNB1, KRAS, KRT14, KRT15, KRT17, KRT19, KRT20, KRT3, KRT5, KRT8, L1CAM, L1TD1, LAMB1, LAMC1, LAMP1, LAMTOR1, LAPTM4B, LDB1, LEF1, LEFTY1, LEFTY2, LEO1, LEPR, LFNG, LGALS16, LGR4, LGR5, LGR6, LHX1, LHX2, LHX3, LIF, LIFR, LIMD1, LIN28A, LIN28B, LIN9, LINGO2, LIPG, LMO2, LMX1A, LOX, LRRC75A, LRTM1, LUM, LY6G6D, LY6H, MAD2L2, MAF, MAFA, MAFF, MAGI2, MAP1LC3A, MAP1LC3B, MAP2, MAP2K1, MAP2K4, MAP3K12, MAP3K7, MAP4K3, MAP4K4, MAPK1, MAPK10, MAPK11, MAPK14, MAPK3, MAPK7, MAPK8, MAPK9, MAPKAP1, MAPKAPK2, MAPKAPK5, MAPT, MARK3, MAT1A, MCAM, MCEE, MCL1, MCM3, MCM6, MDH1, MDK, MECOM, MECP2, MEF2A, MEF2C, MEIS1, MELTF, MEOX1, MEOX2, MESP1, MET, METRN, MFAP5, MGA, MGRN1, MGST1, MID1, MIER1, MINK1, MIXL1, MKI67, MLLT3, MME, MMP1, MMP14, MMP2, MMRN1, MORF4L1, MOV10L1, MPL, MS4A1, MSI1, MSI2, MSRB3, MSX1, MSX2, MT1G, MT1X, MT3, MTF1, MTMR4, MYB, MYC, MYCT1, MYD88, MYG1, MYH7, MYL2, MYOM3, NACC1, NANOG, NAV1, NCAM1, NCOR1, NCOR2, NDRG2, NDUFAB1, NDUFS2, NECTIN1, NECTIN2, NECTIN3, NEDD8, NES, NEUROD1, NEUROG1, NEUROG3, NF2, NFATC1, NFATC3, NFATC4, NFE2L1, NFE2L2, NFIA, NFIB, NFKB2, NFYA, NGFR, NHERF4, NID2, NIPBL, NISCH, NKX2-5, NKX3-1, NKX6-1, NLK, NLN, NNMT, NODAL, NOG, NOTCH1, NOTCH2, NOTCH3, NOTCH4, NOX1, NPHP1, NR0B1, NR2F1, NR2F2, NR5A2, NR6A1, NRAS, NRBF2, NRF1, NRL, NRP1, NSFL1C, NT5E, NTRK2, NUCLEOLIN, NUDC, NUMB, NUP133, NUP98, OAT, ODAM, OGT, OLFM4, OLIG2, OMA1, ONECUT1, OR8B3, ORC3, OTX2, OXSM, PAF1, PAH, PAK4, PAN2, PARD3, PARK7, PARP1, PAX1, PAX3, PAX4, PAX5, PAX6, PAX7, PAXIP1, PCCA, PCCB, PCGF6, PCID2, PCNA, PCSK9, PDCD1, PDCD10, PDE7A, PDGFB, PDGFRA, PDGFRB, PDHB, PDPK1, PDX1, PECAM1, PEG10, PEG3, PFKFB1, PFN1, PGAM2, PGM1, PGR, PHF1, PHF14, PHF2, PHLDA1, PIAS1, PIAS2, PIK3CB, PIK3R1, PIK3R3, PIK3R4, PIM1, PIWIL1, PKD2, PKP2, PLA2G2A, PLAGL2, PLAUR, PLCG1, PLCG2, PLEKHH1, PLET1, PLK1, PMP2, PMP22, PODXL, POLR1C, POLR2D, PON1, POSTN, POU3F2, POU5F1, PPARD, PPARG, PPARGC1A, PPM1A, PPP1CA, PPP1CB, PPP1CC, PPP1R1B, PPP2CA, PPP2R1A, PPP2R1B, PPP2R2A, PPP2R2C, PPP2R2D, PPP2R5B, PPP2R5C, PPP2R5E, PPP3CB, PPP3R1, PPP5C, PPT1, PPT2, PRAP1, PRDM1, PRDM14, PRDX1, PRDX3, PRKAB1, PRKAG1, PRKAG2, PRKAR1A, PRKCA, PRKCH, PRKCI, PRKCQ, PRKCZ, PRKG1, PRNP, PROCR, PROM1, PROM2, PROX1, PRSS50, PSCA, PSENEN, PSMB5, PTCH1, PTEN, PTGDR, PTK2, PTK7, PTPN1, PTPN11, PTPN13, PTPN2, PTPN6, PTPRC, PUM1, PUM2, PVR, PYCR1, PYCR2, RAB27B, RAC1, RAC2, RAD1, RAD9A, RAE1, RAF1, RALA, RANBP2, RAP1A, RAP1B, RAPGEF2, RAPGEF3, RAPGEF4, RARB, RASA1, RASGRP1, RASGRP2, RASIP1, RAX, RB1CC1, RBBP4, RBL2, RBM14, RBM3, RBPMS, REG1A, RELA, REST, REXO1, RGMB, RGN, RGS4, RGS5, RHEB, RHOA, RHOB, RHOC, RIMKLA, RIMKLB, RIPOR2, RIPPLY1, RNF111, RNF157, RNF186, RNF2, RNF4, RNF8, ROCK1, ROCK2, ROR2, RPE65, RPS6KA2, RPS6KA3, RPS6KB1, RPSA, RRAGC, RRAS2, RUNX1, RUNX1T1, RUNX2, RWDD1, RXRA, S100A8, S100A9, S1PR1, SACK1A, SALL4, SAV1, SCAMP3, SCAND3, SCD, SCLY, SDC1, SDC2, SDCBP, SDSL, SEC13, SEH1L, SELL, SELP, SETD2, SF3B1, SFN, SFPQ, SFRP2, SGCG, SHC1, SIRT1, SIRT2, SIX2, SKI, SKIC8, SKP1, SKP2, SLAIN1, SLAMF1, SLAMF6, SLC12A2, SLC16A1, SLC18A1, SLC22A3, SLC25A11, SLC25A13, SLC25A4, SLC27A2, SLC2A1, SLC2A3, SLC38A4, SLC3A2, SLC44A1, SLC7A5, SLIT2, SLIT3, SLITRK6, SLPI, SMAD1, SMAD2, SMAD3, SMAD4, SMAD9, SMARCA4, SMARCAD1, SMC1A, SMC2, SMO, SNAI1, SNAI2, SOCS1, SOCS2, SOCS3, SOCS5, SOCS6, SOD2, SON, SORBS1, SOS1, SOX1, SOX10, SOX11, SOX12, SOX17, SOX2, SOX21, SOX4, SOX8, SOX9, SP1, SPARC, SPAST, SPI1, SPINK2, SPOPL, SPRY1, SRC, SRF, SST, ST3GAL6, STAG1, STAM, STAM2, STAR, STAT1, STAT3, STAT5A, STAT5B, STMN4, STRA8, STRAP, STUB1, STX17, SULT1B1, SUSD2, SUV39H2, SUZ12, SYK, SYNPO2, TAB2, TACC3, TACSTD2, TAF4B, TAF5, TANC1, TANK, TBCE, TBK1, TBL1X, TBX18, TBX2, TBX3, TBX5, TBXT, TCF15, TCF3, TCF4, TCF7, TCL1A, TDO2, TEAD1, TEAD2, TEAD3, TEK, TERT, TET1, TET2, TEX19, TF, TFAP2A, TFCP2L1, TFDP2, TFF2, TFPI, TFRC, TGFB1, TGFB2, TGFB3, TGFBI, TGFBR3, TGIF2, TGM2, TH, THAP11, THBD, THY1, TIMP3, TJP1, TLE3, TLL1, TLN1, TLR4, TM4SF1, TMEM171, TNC, TNFAIP3, TNFRSF19, TNFRSF1A, TNFRSF1B, TNFRSF4, TNFRSF8, TNNT2, TNRC6A, TOMM20, TOR1A, TP53, TP63, TPBG, TPH1, TPM1, TRAF4, TRIM28, TRIM33, TRIM71, TSC22D1, TSG101, TSPAN8, TTC14, TTK, TUBA1C, TUBA3C, TUBA4A, TUBB2A, TXN2, TYK2, UBAP1, UBD, UBE2C, UBE2D1, UBE2D3, UBE2M, UBQLN1, UCHL1, UCP1, UNC5C, UNCX, USP21, USP22, USP7, UTF1, VCAM1, VCP, VDAC1, VDAC2, VDAC3, VEGFA, VEGFC, VHL, VIM, VPS29, VSIR, VTN, VWA1, VWF, WAS, WDR19, WDR5, WDR70, WDTC1, WNT10B, WNT11, WNT3, WNT3A, WNT4, WNT5A, WNT6, WWTR1, XPO1, YAP1, YBX1, YJU2B, YWHAB, YWHAE, YWHAG, YWHAH, YWHAQ, YY1, ZBTB16, ZEB1, ZFHX3, ZFP3, ZFP42, ZFX, ZIC1, ZIC2, ZIC3, ZNF117, ZNF281, ZNF296, ZNF304, ZNF622, ZNF750
Column: 12957_2026_4472_MOESM5_ESM.xlsx-Supplementary_table_S2-Supplementary_Table_S2_List_of_differentially_expressed_stemness-related_genes_in_cervical_cancer

Genes (216): ABCB1, ABCB5, ABCG2, ACBD7, ADGRE5, AGMAT, AKT3, ALDH1A2, ANGPT1, AQP1, AQP8, ARID5B, ASPM, ATL1, ATP1A2, ATP8B4, AXIN2, BCL2, BEX1, BIRC5, BOC, BST1, BUB1, BUB1B, C16orf89, CAMK1, CAP2, CAV1, CCNA2, CCNB1, CCNB2, CD200, CD248, CD34, CD81, CD93, CDC20, CDC25A, CDC6, CDCA7, CDCP1, CDH1, CDH5, CHEK1, CHMP4C, CLEC3B, CLU, COL6A3, CRHBP, CXCL12, DAB2, DCLK1, DCN, DLL4, DMD, DNMT1, DNMT3B, EFNA3, EGR1, EMCN, EMX2, ERBB3, ESAM, ESR1, EVPL, EZH2, F11R, F2RL1, FAM124B, FGF2, FGF7, FLI1, FLNC, FLT1, FMOD, FOXA1, FOXF1, FOXM1, FYN, FZD4, GATA2, GATA6, GFRA1, GLI1, GRB7, GUCY1A2, HAND2, HLF, HMGA1, ICAM2, IGFBP5, IL3RA, ILK, ISLR, ITGA11, ITGA9, ITGB4, JUP, KDR, KIF11, KIF23, KIF4A, KLF17, KLF2, KLF5, KRT15, KRT17, LEFTY2, LEPR, LIFR, LINGO2, LIPG, LUM, MAGI2, MAP3K12, MAPK10, MCAM, MEF2C, MEOX1, MEOX2, MFAP5, MKI67, MMP2, MMRN1, MPL, MSRB3, MSX1, MT1G, MYB, MYCT1, NCAM1, NECTIN1, NFATC4, NOTCH4, NR2F1, NR2F2, NR5A2, NR6A1, NT5E, PCNA, PDGFRA, PDGFRB, PECAM1, PGR, PKD2, PLEKHH1, PLK1, PMP22, PRKCA, PRKCZ, PRKG1, PROM2, PTPN6, RAB27B, RAPGEF4, RASGRP2, RBPMS, RGN, RGS5, RHOB, RIPOR2, ROR2, RPS6KA2, RUNX1, RUNX1T1, S100A9, S1PR1, SACK1A, SALL4, SCD, SDC1, SDC2, SELP, SFN, SKP2, SLC27A2, SLC2A1, SLIT2, SLIT3, SMC2, SOCS2, SORBS1, SOX10, SOX21, SOX9, SPARC, SPRY1, STAT1, STAT5B, SYK, SYNPO2, TACC3, TACSTD2, TBL1X, TBX2, TCF7, TDO2, TEK, TFAP2A, TGFBR3, TGM2, TIMP3, TMEM171, TPM1, TSC22D1, TTK, TUBA1C, TUBA4A, UBE2C, UNC5C, VIM, VWF, ZBTB16, ZEB1, ZIC2, ZNF296
Column: 12957_2026_4472_MOESM5_ESM.xlsx-Supplementary_table_S3-Supplementary_Table_S3_Common_genes_between_TCGA-CESC_dataset_and_stemness-_related_genes

Genes (8): CCNA2, CCNB1, CDC20, CDC6, FOXM1, KIF11, KIF23, UBE2C
Column: 12957_2026_4472_MOESM5_ESM.xlsx-Supplementary_table_S8-Supplementary_Table_S8_Drug_sensitivity_analysis_of_stemness-related_hub_genes_in_cervical_cancer_using_GDSC_tool

Genes (10): BUB1B, CCNA2, CCNB1, CCNB2, CDC20, CDC6, FOXM1, KIF11, KIF23, UBE2C
Column: 12957_2026_4472_MOESM5_ESM.xlsx-Supplementary_table_S9-Supplementary_Table_S9_Drug_sensitivity_analysis_of_stemness-related_hub_genes_in_cervical_cancer_using_CTRP_tool

Paper: PMC13573471
